Paper: PMC12707808
Gene lists read by software from the paper's tables and supplementary files (Rummagene). Names were converted to human gene symbols, whatever the organism studied; row order is not kept.

Column: JMSS-15-33.nxml-Table_2-Upregulated
Genes (9): CCR2, CDC20, GBP1, IFI44L, LAX1, MYC, OAS2, PRF1, STAT1

Column: JMSS-15-33.nxml-Table_2-Unnamed_3
Genes (10): CCL2, CYP3A4, FCAR, FUT6, GABARAPL1, HIF1A, LYPLA1, PNPLA4, TDRD1, TSC22D2
